Paper: PMC10946875
Gene lists read by software from the paper's tables and supplementary files (Rummagene). Names were converted to human gene symbols, whatever the organism studied; row order is not kept.

Column: JOG-49-1090.nxml-TABLE_1-Gene
Genes (54): FBN2 RYR1 NRAS PIK3CA KMT2C CDH4 ATM MAPK3 MUC6 ARHGAP35 FBXW7 HRAS STAG2 CTNNB1 TRERF1 RRAS CREBBP ERBB2 CTCF DNAH7 CDKN1B CSMD3 TP53 BRAF PIK3R1 PLXNB2 HEATR1 ARID1A KMT2D FAT1 ERBB3 SMAD2 KRAS PRDM1 CARD11 FOXA2 BLTP1 PTEN PPP2R1A ZFHX3 FRG1 SPOP TTN NOTCH2 NF1 MAPK1 PLCG1 AKT1 FGFR2 ARID5B PTPN13 ATRX EGFR CARD10
